Paper: PMC5944352
Source: Rummagene, which extracts columns of genes from supplementary tables. Genes are given as human symbols even where the study used another organism, and not in the table's order.

Column: v1.xml-Table_2-Genes
Genes (12): AKT1 CDK2 CDK6 ETS1 IGFBP3 MAPK14 NBN PLAU RB1 SIRT1 THBS1 TP73
